Paper: PMC12174045
Gene lists read by software from the paper's tables and supplementary files (Rummagene). Names were converted to human gene symbols, whatever the organism studied; row order is not kept.

Column: DataSheet1.csv--gene
Genes (1169): ABCB1, ABI2, ABI3, ACOT9, ACP5, ACSL1, ACTA2, ACTB, ADA2, ADAM10, ADAM28, ADAR, ADAT2, ADD3, ADI1, ADRB2, ADRM1, AFTPH, AIF1, AIMP1, AKAP5, AKIP1, AKTIP, ALDH2, ALDH9A1, ALDOA, ALOX5AP, ANAPC16, ANKRD10, ANKRD11, ANKRD12, ANKRD28, ANKRD37, ANP32A, ANP32B, ANP32E, ANXA1, ANXA11, ANXA2, ANXA6, ANXA7, AOAH, APBA2, APMAP, APOBEC3C, APOC1, APOE, APOLD1, AQP3, AREG, ARF6, ARGLU1, ARHGAP25, ARHGAP26, ARHGEF12, ARID1B, ARID4A, ARID4B, ARID5A, ARID5B, ARL4A, ARL4C, ARL6IP1, ARL6IP5, ARPC1B, ARPP19, ARRB2, ASAH1, ASB2, ASH1L, ASXL1, ASXL2, ATF3, ATP1B3, ATP5F1A, ATP5IF1, ATRX, B2M, B3GNT2, B4GALT3, BABAM2, BASP1, BATF, BAX, BAZ1A, BAZ1B, BBLN, BCL11B, BCL2, BCL2A1, BEST1, BHLHE40, BIN2, BIRC3, BLVRB, BPTF, BRI3, BRK1, BTG2, BTG3, BTLA, BUB3, C12orf57, C12orf75, C16orf54, C1QA, C1QB, C1QC, C1orf162, C21orf91, C5AR1, CAB39, CACYBP, CALHM6, CALM3, CAMK1, CAPG, CAPZA1, CARD16, CASP1, CASP8, CBFB, CBLB, CBX1, CBX3, CBX5, CCDC12, CCDC167, CCDC32, CCDC50, CCDC66, CCDC88A, CCDC91, CCL3, CCL3L3, CCL4, CCL5, CCM2, CCND2, CCND3, CCNDBP1, CCNG2, CCNH, CCNI, CCT3, CCT8, CD14, CD160, CD163, CD2, CD200, CD27, CD28, CD2BP2, CD300A, CD302, CD320, CD38, CD3D, CD3E, CD3G, CD4, CD44, CD48, CD5, CD52, CD55, CD58, CD59, CD63, CD68, CD69, CD7, CD70, CD79B, CD81, CD82, CD83, CD84, CD86, CD8A, CD8B, CD9, CDIP1, CDKN1B, CDKN2A, CDV3, CEBPB, CEBPD, CERS5, CFAP20, CFLAR, CFP, CHCHD10, CHD3, CHD4, CHD9, CHMP1B, CHMP2A, CHMP7, CHN1, CHPT1, CHST11, CHST12, CHURC1, CIRBP, CISH, CITED2, CKAP2, CKLF, CLEC10A, CLEC12A, CLEC2B, CLEC2D, CLIC3, CLIP1, CLN5, CLNK, CLPP, CMC1, CNIH1, CNPY3, CNST, COL9A2, COMMD3, COMMD7, COPZ1, CORO1A, CORO1B, COX17, COX6C, COX7C, COX8A, COXFA4, CPQ, CPVL, CRADD, CREB3L2, CREG1, CREM, CRTAM, CSDE1, CSF1, CSF1R, CSNK1A1, CST3, CST7, CSTA, CTLA4, CTNNB1, CTSC, CTSD, CTSH, CTSL, CTSS, CTSW, CUL9, CUTA, CXCL13, CXCL16, CXCR3, CXCR4, CXCR6, CYBA, CYBB, CYBC1, CYFIP2, CYLD, CYRIA, CYTIP, DAD1, DBF4, DCAF11, DDB2, DDHD1, DDIT4, DDX17, DDX24, DDX5, DGKA, DGKD, DGKH, DHRS3, DMAC1, DNAJA2, DNAJB1, DNMT3A, DNPH1, DOK2, DRAM2, DSTN, DTHD1, DUSP1, DUSP10, DUSP16, DUSP2, DUSP4, DUSP6, DYNC1I2, DYNLL1, DYNLRB1, EAPP, EDF1, EED, EEF1B2, EGR1, EID1, EIF3H, EIF4A1, EIF4G2, ELAVL1, ELK3, ELOVL5, ENO1, ENTPD1, EOMES, EPHX2, EPSTI1, ERH, ERI1, ERN1, ETFB, ETS1, ETS2, ETV3, ETV7, EVI2A, EVL, EZR, F2R, F5, FAM107B, FAM110A, FAM184A, FAM53B, FANCL, FAS, FBLN7, FBP1, FCER1G, FCGR2A, FCGR2B, FCGR3A, FCGRT, FCRL6, FGD2, FGFBP2, FGL2, FGR, FKBP11, FKBP1A, FKBP2, FLNA, FLOT1, FMNL1, FNIP2, FOS, FOSB, FOSL2, FOXN3, FOXO1, FOXP3, FPR1, FRG1, FRMD4B, FTH1, FTL, FUBP1, FUT8, FXYD5, FYB1, G3BP2, GABARAPL1, GADD45A, GADD45B, GADD45G, GALM, GAPDH, GATA3, GBP1, GBP2, GBP4, GBP5, GCHFR, GEM, GFOD1, GGTA1, GIMAP1, GIMAP4, GIMAP7, GK, GLCCI1, GLG1, GLIPR1, GLRX, GLUL, GMFG, GNAQ, GNLY, GOLGA8A, GOLGA8B, GOLIM4, GPBP1, GPR155, GPR171, GPR18, GPR65, GPR82, GPRIN3, GRN, GRSF1, GSAP, GSN, GSPT1, GSTP1, GTF3C6, GYG1, GZMA, GZMB, GZMH, GZMK, GZMM, H4C3, HADHB, HAPLN3, HBEGF, HBP1, HBS1L, HCK, HCST, HDAC7, HDIP1, HERPUD1, HINT1, HIVEP1, HLA-A, HLA-DMB, HLA-DPA1, HLA-DPB1, HLA-DQA1, HLA-DQA2, HLA-DQB1, HLA-DRA, HLA-DRB1, HLA-DRB5, HMGN1, HMOX1, HNRNPA1, HNRNPA1L3, HNRNPA2B1, HNRNPA3, HNRNPC, HNRNPH3, HNRNPK, HNRNPLL, HNRNPM, HNRNPR, HOPX, HOXB2, HP1BP3, HPGD, HS3ST3B1, HSD17B11, HSPA1B, HSPA5, HSPA6, HTATIP2, ICA1, ICAM1, ICAM3, ICOS, ID2, ID3, IER2, IER3, IFI16, IFI27L2, IFI30, IFI6, IFITM2, IFITM3, IFNAR2, IFNG, IFNGR1, IFNGR2, IFRD1, IFT27, IGFBP7, IGFLR1, IGSF6, IK, IKBKB, IKZF2, IKZF4, IL10RA, IL13RA1, IL18, IL18R1, IL1B, IL1R2, IL21R, IL27RA, IL2RA, IL2RB, IL2RG, IL32, IL4R, IL6R, IL6ST, INPP1, INPP4B, INPP5F, INSIG1, IPCEF1, IQGAP1, IRF8, ISCU, ISG15, ITGA4, ITGAX, ITGB1, ITGB2, ITGB7, ITK, ITM2A, ITM2C, JAK1, JAK3, JMJD6, JUN, KAT2B, KAT6B, KCNN4, KCTD12, KDM5B, KDM6B, KIF20B, KIF5B, KLF2, KLF3, KLF4, KLRB1, KLRC1, KLRC2, KLRD1, KLRF1, KLRG1, KLRK1, KMT2E, KPNB1, LAG3, LAIR1, LAIR2, LAPTM4B, LASP1, LAT, LAT2, LAYN, LBH, LCK, LCP1, LDHA, LDHB, LEF1, LEPROT, LEPROTL1, LGALS2, LGMN, LILRB1, LILRB2, LILRB3, LIMA1, LIMD2, LIMS1, LIPA, LITAF, LMAN1, LMCD1, LMO4, LPXN, LRBA, LRP10, LRRC61, LST1, LTA, LTB, LY86, LYAR, LYN, LYPLA1, LYZ, MAF, MAFB, MAFF, MAGEH1, MAN1A2, MAP1LC3A, MAP2K3, MAP3K13, MAP3K8, MAP4K1, MAPK1, MAPKAPK3, MARCHF1, MARCHF7, MARCKS, MARCKSL1, MAST4, MAT2A, MAT2B, MATK, MBP, MCL1, MDH1, MEAF6, MED4, MEF2C, METRNL, METTL8, MFHAS1, MFSD1, MGAT4A, MICAL2, MIDN, MLLT3, MLLT6, MNDA, MORF4L1, MPEG1, MPHOSPH8, MRPL10, MRPL33, MRPL51, MRPL57, MRPS31, MRPS34, MRPS6, MS4A4A, MS4A6A, MS4A7, MSI2, MT-ATP6, MT-CYB, MT-ND3, MTHFD2, MTSS1, MVP, MX1, MXD1, MXD4, MYADM, MYBL1, MYCBP2, MYL6, MYO1F, MYO5A, N4BP2L2, NAB1, NABP1, NAP1L4, NBR1, NCALD, NCF2, NCF4, NCK2, NCOA3, NCOR2, NCR3, NDFIP1, NDFIP2, NDUFA13, NDUFA3, NDUFA6, NDUFB1, NDUFB4, NDUFC1, NDUFC2, NDUFV2, NEDD9, NFAT5, NFATC1, NFKBIA, NFKBID, NIBAN1, NICOL1, NKG7, NMB, NMT2, NOL7, NOP10, NOP58, NPC2, NPM1, NR3C1, NR4A1, NR4A2, NR4A3, NRBP1, NUCB2, NUDT5, OAS1, OCIAD2, OGA, OGDH, OGFRL1, OPTN, ORMDL3, OSM, OSTF1, OTUD5, OXNAD1, P2RY10, PABPC1, PAIP2, PAK1, PAK2, PAM, PARK7, PARP1, PARP8, PBXIP1, PCED1B, PCSK7, PDCD1, PDE3B, PDHB, PEBP1, PECAM1, PELI1, PER1, PET100, PFDN4, PFKP, PGAM1, PGK1, PGM2L1, PHACTR1, PHACTR2, PHIP, PHLDA1, PHPT1, PHTF2, PIK3AP1, PIK3IP1, PIK3R1, PILRA, PIM1, PIM2, PIM3, PIP4K2A, PITPNC1, PKM, PLAAT3, PLAAT4, PLAC8, PLAUR, PLCG2, PLEK, PLSCR1, PLXDC2, PMAIP1, PMF1, PMM1, PMVK, PNISR, POLR1F, POLR2J3, POU2F2, PPIF, PPM1G, PPP1CA, PPP1CB, PPP1CC, PPP1R12A, PPP1R15A, PPP1R2, PPP1R7, PPP2R5C, PPP4R2, PRDM1, PRDM2, PRDX1, PRDX2, PRF1, PRKAR1A, PRMT9, PSAP, PSIP1, PSMA5, PSMA7, PSMB1, PSMB3, PSMB5, PSMB8, PSMB9, PSMC1, PSMC2, PSMC5, PSMD1, PSMD14, PSMD8, PSME4, PSTPIP2, PTGDR, PTGER2, PTGER4, PTGES3, PTP4A3, PTPN1, PTPN11, PTPN12, PTPN4, PTPN7, PTPRC, PTPRE, PTTG1, PYCARD, RAB10, RAB11FIP1, RAB31, RAB33A, RABGAP1L, RAC2, RAD21, RAN, RANBP1, RAP1A, RASGEF1B, RASGRP1, RASSF4, RBMS1, RBPJ, RBX1, RCAN3, REST, REXO2, RFTN1, RGS1, RGS18, RGS19, RGS2, RHBDD2, RHBDF2, RHOB, RHOF, RHOH, RHOQ, RIC3, RIPK2, RIPOR2, RNASE6, RNF125, RNF130, RNF144B, RNF145, RNF187, RNF19A, RNF213, ROMO1, RPA1, RPA3, RPL10, RPL14, RPL21, RPL23A, RPL27, RPL27A, RPL30, RPL31, RPL32, RPL35, RPL36A, RPL37, RPL37A, RPL38, RPL39, RPL7L1, RPL9, RPLP2, RPS12, RPS13, RPS14, RPS16, RPS18, RPS20, RPS21, RPS23, RPS24, RPS26, RPS27A, RPS27L, RPS3, RPS3A, RPS5, RPS6, RPS6KA5, RPS9, RRS1, RSBN1, RSBN1L, RSRC2, RTF1, RTKN2, RTRAF, RUNX2, RUNX3, S100A10, S100A4, S100A9, S1PR5, SAMD3, SAMD9, SAMD9L, SAMSN1, SAR1B, SATB1, SAYSD1, SCAND1, SCIMP, SCML4, SCPEP1, SDC4, SDCBP, SDF4, SEC11C, SELL, SEPTIN1, SEPTIN6, SERBP1, SERP1, SERPINA1, SERPINB6, SERPINE2, SERTAD1, SESN1, SESN3, SETD2, SF3B1, SFPQ, SFT2D1, SFXN1, SGK1, SH2B3, SH2D1A, SH2D2A, SH3BP5, SH3KBP1, SIRAL2, SIRPG, SIT1, SKAP1, SKIL, SKP1, SLA, SLAMF1, SLAMF7, SLC16A1, SLC31A2, SLC41A1, SLC7A7, SLFN5, SLTM, SMAP1, SMARCE1, SMC3, SMC4, SMC5, SMCHD1, SMIM14, SMS, SNRNP70, SNRPN, SNX9, SOCS3, SOD1, SOD2, SON, SORL1, SOX4, SP100, SP140, SPART, SPATS2L, SPCS1, SPI1, SPINT2, SPOCK2, SPON2, SPPL2A, SPTAN1, SRP14, SRPK2, SRSF4, SRSF5, SRSF6, SS18L2, STAM, STAMBP, STAMBPL1, STARD3NL, STAT1, STAT3, STAU1, STING1, STK17A, STK17B, STMN1, STOM, SUB1, SUMO2, SUSD3, SYAP1, SYK, SYNE2, SYNGR1, SYNGR2, SYTL2, SYTL3, TAB2, TACC3, TANK, TAP1, TAX1BP1, TBC1D10C, TBC1D4, TBL1XR1, TBXAS1, TC2N, TCF4, TDRD3, TENT5A, TERF2IP, TESPA1, TFDP2, TGFBI, TGOLN2, TGS1, THADA, THBS1, THEM4, THEMIS2, TIAM1, TIGIT, TIMP1, TIPARP, TKT, TLE1, TLE4, TLK1, TLR2, TMBIM4, TMBIM6, TMCO1, TMEM140, TMEM154, TMEM176B, TMEM258, TMEM60, TMEM71, TMIGD2, TMPO, TNFRSF14, TNFRSF18, TNFRSF1B, TNFRSF25, TNFRSF4, TNFRSF9, TNFSF13B, TNFSF14, TNIK, TNIP1, TNIP2, TNIP3, TNRC6A, TOX, TOX2, TPD52, TPI1, TPR, TPT1, TRAF1, TRAF3, TRAF3IP3, TRAF5, TRAPPC4, TRIB1, TRIM69, TRPS1, TSC22D3, TSEN54, TSHZ2, TSPAN17, TSPAN5, TSPYL2, TSTD1, TTN, TUBA1A, TUBA1B, TUBA4A, TULP4, TXK, TXNDC17, TXNIP, TYMP, TYROBP, UBA2, UBA52, UBASH3B, UBC, UBE2B, UBE2D2, UBE2H, UBE2N, UBL5, UBXN4, UCP2, UGP2, UQCRC2, USP15, USP34, USP36, USP48, UTRN, UXS1, VCF1, VCP, VDAC1, VIM, VMP1, VOPP1, VPS37B, VSIG4, WARS1, WDR1, WNK1, WSB1, XBP1, XCL1, XCL2, XRCC5, XRCC6, YBX3, YPEL5, YWHAB, YWHAE, ZBED2, ZBTB16, ZBTB38, ZC2HC1A, ZC3H12D, ZC3H7A, ZC3H8, ZEB1, ZEB2, ZFAND2A, ZFAND5, ZFP36, ZFP36L1, ZFP36L2, ZMAT2, ZMAT3, ZMYM2, ZMYND8, ZNF101, ZNF267, ZNF281, ZNF292, ZNF831, ZNRF1

Column: DataSheet3.csv--x
Genes (210): ACSL1, ADAR, AKIP1, ALDH2, ANXA11, ANXA2, AQP3, ARL4A, ASXL1, ATF3, ATP1B3, B4GALT3, BAX, BBLN, BTG3, BUB3, C12orf57, C12orf75, CACYBP, CAPG, CBX1, CBX3, CCDC167, CCT3, CCT8, CD14, CD163, CD200, CD2BP2, CD302, CD320, CD4, CD58, CD63, CDKN2A, CERS5, CHD3, CKAP2, COMMD3, COPZ1, CORO1B, COX6C, CPQ, CREB3L2, CUL9, CUTA, DAD1, DBF4, DNMT3A, DNPH1, DUSP1, DUSP6, DYNLL1, DYNLRB1, EGR1, EIF3H, EPHX2, ETS2, FAM110A, FAM53B, FBLN7, FBP1, FCGR2B, FKBP11, FKBP1A, FLOT1, FOS, FOSB, FPR1, FTH1, GADD45B, GADD45G, GAPDH, GBP2, GLUL, GOLGA8A, GOLGA8B, GPBP1, GRN, GSN, HDAC7, HLA-A, HMGN1, HNRNPA1, HNRNPA3, HPGD, HS3ST3B1, HSPA1B, HSPA5, HTATIP2, IFI27L2, IK, IL32, JMJD6, KPNB1, LAPTM4B, LASP1, LEF1, LYZ, MARCKS, MARCKSL1, MLLT6, MRPL33, MS4A6A, MVP, MXD4, NICOL1, NMB, NOL7, NOP58, NPM1, NR4A1, NR4A2, NR4A3, NUCB2, OPTN, PABPC1, PAK1, PARP1, PBXIP1, PECAM1, PFDN4, PHLDA1, PHPT1, PIK3IP1, PKM, PLAC8, PMF1, PMVK, PPM1G, PPP1CA, PPP1CC, PSMB3, PSMB5, PSMD14, PTGES3, PTP4A3, PTTG1, PYCARD, RAD21, RAN, RASGEF1B, RASSF4, RHBDF2, RHOB, RIPK2, RNF125, RNF187, RNF213, ROMO1, RPL10, RPL14, RPL23A, RPL27, RPL30, RPL37, RPL38, RPL39, RPLP2, RPS16, RPS18, RPS20, RPS21, RPS23, RPS27A, RPS3, RPS3A, RPS5, RRS1, S100A10, SAYSD1, SEC11C, SIRAL2, SKAP1, SLC41A1, SMC4, SNRNP70, SOCS3, SOX4, SPON2, SPTAN1, SRP14, STMN1, SUB1, SUMO2, SYNGR2, TACC3, TAP1, TAX1BP1, THBS1, THEM4, TKT, TMCO1, TMEM258, TNFRSF18, TNFRSF25, TNFRSF4, TPR, TRAF5, TRIB1, TSEN54, TSPAN17, TUBA1B, UXS1, VIM, VMP1, VOPP1, VSIG4, XRCC6, ZFP36

Column: Table2.xlsx-Sheet1-marker
Genes (16): CCR7, CD28, CD3D, CD4, CD69, CD8A, CD8B, FFAR4, FXYD2, IL7R, LTB, MAL, PDCD1, SERTM1, STMN2, TNFRSF4
